Paper: PMC3439675
Gene lists read by software from the paper's tables and supplementary files (Rummagene). Names were converted to human gene symbols, whatever the organism studied; row order is not kept.

Column: 1471-2105-13-S14-S2.nxml--Gene
Caption: one NBC and 9 SNPs by at least 5% of the NBCs (see Table **1**)  SNPs selected as attributes for at least 5% of the Naïve Bayes Classifiers by BoNB on the WTCCC T1D dataset, with B = 200 Bootstrap samples and classifiersRSBN1MICABAT3SKIV2LHLA-DQB1HLA-DQA2TAP2LOC100294145
Genes (7): SKIC2, HLA-DQA2, RSBN1, TAP2, HLA-DQB1, BAG6, MICA
